Source: Rummagene, which extracts columns of genes from supplementary tables. Genes are given as human symbols even where the study used another organism, and not in the table's order.

Genes (8): AXIN1, TNKS, TNKS2, LGR5, ASCL2, KRT20, AXIN2, GAPDH
Column: pone.0235319.s009.docx-0-Gene
Caption: SYBR Green Hi-ROX master mix (Bioline). Primers were designed (Sigma Aldrich) and listed in **S2 Table**  Primers used for qRT-PCR by SYBR green.(DOCX)  Click here for additional data file

Paper: PMC7433887
